Gene lists read by software from the paper's tables and supplementary files (Rummagene). Names were converted to human gene symbols, whatever the organism studied; row order is not kept.

Genes (6): CSF3, GAPDH, IL6, JAK3, SOCS3, STAT3
Column: fphar-14-1265177.nxml--Gene
Caption: by Sangon Company (Shanghai, China). The primer sequences for real-time PCR were presented in **Table 1**  The primer sequences for real-time PCR experimentsGAPDHJAK3CSF3IL-6SOCS3STAT3

Paper: PMC10716238
